Paper: PMC8449357
Source: Rummagene, which extracts columns of genes from supplementary tables. Genes are given as human symbols even where the study used another organism, and not in the table's order.

Column: pnas.2106080118.sd06.xlsx-Sheet1-Gene
Genes (165): CEBPZ MPP7 THUMPD3 ETV4 MFN2 MYO5B AHDC1 ATM PLEKHM2 IST1 MGA LRP4 MMP17 ADPRH TAT APPL1 POLG KCNJ5 ANO4 MAML3 BARHL2 UNC13C TTN LRBA AQP1 HMCN1 PAPPA MTMR4 ADD3 PHC3 FOCAD MTAP COL11A1 DSP CPED1 GPR34 EPB41 ZC3H12B ADAP2 HECTD4 TSHB OSCP1 KYAT1 MAGI1 FAM20B THBS1 USP24 RASAL2 ANK3 ATP10B RNF111 VPS13D COL5A2 COLGALT2 ITPRIP ATXN1 CNTN1 PKP4 PLEKHH1 KIF5B NBEA TMEM131L DST FILIP1L AK2 FAT4 BLM PLA2G4A DLG1 PPP2R3A CLSTN2 USP37 SORL1 WWP1 HERC1 SLC39A10 NFIA RCC1L IL11RA FRS3 NGDN CBLB DOK5 UBA3 MITF MLLT3 WDFY3 VEPH1 ZNF407 GALNTL6 MAPK13 GRIN2A ATF1 RFX7 SOCS5 TBC1D15 RPS6KC1 ACO1 E2F3 SLC28A2 HEATR5A TRIP11 DAB2 SECISBP2L RUBCN ARFGEF1 FLI1 USP8 DIS3L DNAH5 DNAAF2 NFKBIZ SLC7A11 TMEM67 DOCK10 DOP1B EPG5 SLC35A5 KL ZHX1 ATMIN HADHB SDE2 TUT7 SNX7 SYT14 FAM171A1 XKR7 SUGP1 CTSS MBP PHKB YIPF7 SEMA3E FHOD1 ARHGAP5 XYLT1 STEAP3 SLC16A5 NBEAL1 FAT1 CHRM3 AKAP11 RFC2 SIPA1L1 PTPRB LARS1 FIGNL1 TADA1 FN1 SORCS3 ABHD3 RORA FNDC3B SIK3 SYNE1 TNRC6A FAT3 PLN TBC1D32 RAB36 KMT5B MPDZ VTA1 FRAS1

Column: pnas.2106080118.sd02.xlsx-Sheet1-Gene
Genes (295): NAPB MYLK2 ATP6V1B2 KCNJ10 PDE5A EIF5A2 TNPO1 EXOSC2 DOCK7 RYR3 KCNK2 RSF1 ACTN3 SLC26A2 TBX6 DNAH12 STAM2 RYR2 QKI SPTB ATP8A1 ENC1 KRT19 ACTR2 LRRC8D HCN2 WBP11 ME1 LPL CHD8 LRP1B PPFIBP1 ELMO1 INPP5B LRP12 IDE GRID2 ATP1A1 PCDH15 ENDOG TRPV3 FIGNL1 CDKL5 MYO5C SLC13A1 EPB41 MYPN EBAG9 PLCL1 UCHL1 SLC14A2 ACSS2 NUP210L ENO3 DPP8 ITGB3 PFKFB1 MGLL DACH1 SACK1B BCL9 CRISPLD1 TBC1D32 IGSF22 RXFP2 NEB SLC2A4 CORO6 NDUFA2 SCN4A RAPGEF1 AP1G2 SOS1 RBM8A BIRC6 ZFHX2 ADGRV1 ZFHX4 AQP1 RFTN2 TIAM2 TTN GSN HNRNPM MFSD6 BAZ1B TMEM229A SKI MYOD1 TAT SVEP1 KIAA1549L NLRX1 TENM3 KCNS3 PCOLCE2 SYNE1 SAMSN1 LARP1B ARHGEF2 MINDY3 PLEKHD1 ST3GAL2 RHAG ANXA2 CKM SLC35G2 ATP2A1 CCT8 ARAP2 NBEA SLC1A1 ATG2B ANK2 MON2 PPP1R3E ECE1 TAGLN2 MAK PIK3AP1 TGFBR3 ANKRD6 RAE1 TRPM6 CLDN16 LTBP1 ZSWIM6 PKDCC SMPD4 SNF8 CELSR3 ST18 WDR11 RPS6KB1 CIITA CCSER2 LRBA DENND5A PLD1 CSRP1 USP38 FBXO40 EPG5 INSL6 VGLL4 KCNJ1 MYBPC3 ALDH1B1 KIF1B ABCF3 FZD6 NARS1 TMCC3 FAM120C ADSS2 PIP4K2A TBC1D4 LLGL1 PAPSS2 RAP2A WNT6 FHOD1 HEPHL1 TSPAN9 VPS26C PKP4 CFTR GSPT2 KIF21A ADAMTSL1 FER1L6 TP53INP1 SLC44A1 SEC24D CPNE3 ADCY2 ASPRV1 ACSS3 ATP8B4 PTPN13 PCDH9 GSR WLS CHD7 LCT NKPD1 SIDT1 ITGB2 SLC5A12 ANK1 PCNX2 EPS8 MAP1B UNC13C RAG1 FILIP1L SCN5A GID8 FAT4 DOCK5 AGL EHD3 DSE RGMA FRY RBM23 STARD13 RFX2 SLC5A11 GPBAR1 CLCN3 UTRN YIPF4 KCNH1 DUSP7 LAMB1 NRAP ANKRD46 COL5A2 MYCBP2 LPCAT4 SLC12A1 SPTBN1 MYOF GNAZ CREM LMOD3 COPA ANKRD35 DOCK11 TLL2 SLC35F3 SLC45A3 DYNC2H1 NAV2 LPIN2 ARL6IP5 ACOT8 TENT5B EML6 POU6F1 KTN1 NAALADL2 PIP5K1C SNX7 FREM2 TAFA2 PCLO OVOL3 BPIFB4 SLC31A1 BCLAF1 GPSM2 ITPR2 COL12A1 EXOC6B ZNRF1 HMCN1 IMPDH1 NIBAN1 GRIN2A ITGB5 SRP72 COPB2 ABCA12 CTSK METTL13 GLRA1 TBC1D9 MYBL2 PAPPA P2RY13 BCO2 UNC45B STRBP FKBP4 CIMAP2 TNFSF15 TECTA TBC1D15 CPS1 GDAP2 GLRA3 ULK2 VPS37A ELAVL1 CIAO1 SORL1 DSP SLC5A1 ABCB11 SRPX2 ABRA PTPRM SSR3

Column: pnas.2106080118.sd08.xlsx-Sheet1-Common_name
Genes (102): GPR19 MYH7B KCNJ2 COL6A3 FTSJ3 MYOM1 PCDH9 RFC2 ANXA6 DNAH3 MASP2 RRAS2 CSMD1 DOCK5 EFR3B ARHGAP21 SETX IFT172 RYR1 PDE3A GRM1 MLEC LRP2 SNW1 UNC5C RAPGEF2 PRPSAP2 RAB3GAP2 MYO18B PLCD3 NEB HTR1D DYNC2H1 SMOC2 GOLIM4 GEMIN4 COL1A2 THAP11 CPSF6 AFG2A CWH43 ATP8B1 EGFR PPL HOXA10 MYL1 ANXA1 SCN4A PRICKLE1 COL5A2 GNA12 SENP2 ALK MTOR TSHZ3 CTBP2 SYNE1 LRP5 UBR1 TESK2 VWA5B1 ZNF536 CDON GDF5 KIF13A PLSCR5 SALL1 TLE4 KCNS3 SLC1A2 SDC3 GNL2 CSE1L SENP6 FZD5 DKK1 EIF3H LRRC10 HSPG2 FILIP1 MYOM3 MYOCD COMP OBSL1 SVIL ANKRD6 RREB1 DDX42 FLNA KIF3A CABLES1 KCNJ11 BMP1 CHD7 MYBPC3 ASTN2 TSHZ2 FAM184B MC3R RYR2 FAM184A CSNK1D

Column: pnas.2106080118.sd07.xlsx-Sheet1-Gene
Genes (63): USH2A OTOS SALL1 CCDC50 ATP8B1 SHANK2 TUB TRIP11 OXCT1 FREM2 RAB3GAP1 SRRM4 SLC4A7 SMG9 COL2A1 C2CD3 TCAP ZNF335 MYO15A XRCC6 PSAP OTOGL KCNQ4 PCDH15 WDPCP PGAP1 USP53 ATP2B2 CDK5RAP1 KIT HSPG2 LRP2 OTOF WRN PRKDC MYH14 LOXHD1 BBS1 ADGRV1 SYT1 SPARC SYNJ2 STXBP3 NAPA FOXJ1 BRCA2 PITPNM1 PJVK DIAPH1 SLC26A5 FAT4 PTCH1 MCOLN3 ATXN1 ADGRG1 SPHK1 TMC1 CELSR1 OTOG GJB2 AFF2 CDH23 CIC
